Paper: PMC10292669
Source: Rummagene, which extracts columns of genes from supplementary tables. Genes are given as human symbols even where the study used another organism, and not in the table's order.

Column: tvst-12-6-15_s001.pdf-6-Primer_name
Caption: six years of age. For numbers used in the different experiments, please refer to **Supplementary Tables S1**  Supplement 1
Genes (8): ARR3 OTX2 GAPDH NR2E3 NRL RHO TUBA1B RORB
